Paper: PMC9627669
Source: Rummagene, which extracts columns of genes from supplementary tables. Genes are given as human symbols even where the study used another organism, and not in the table's order.

Column: EMBJ-41-e110372-s013.xlsx-Table_2-Table_EV2_Hits_from_the_Metabolism_of_Lipids_category_that_were_identified_in_the_genome-wide_siRNA_screen
Caption: 15 (Fig EV1E) (Arnesen et al, 2005) (Fig 1C), and several mitochondrial enzymes (Table **EV2**)  Table EV2  Click here for additional data file
Genes (46): NES, OXCT1, VAC14, CYP2C9, CERS4, ANGPTL4, LSS, FADS1, SBF1, PNMT, CIDEA, MOGAT1, HEXA, CYP2J2, TRAM1, RAN, MED6, PITPNM3, LTC4S, SYNJ1, CYP2E1, CYP11B1, MED21, ESYT1, AGPAT4, GPAT4, BDH2, HSD17B8, STARD7, ALOX12B, ASAH1, ACSM6, PNPLA5, ACADVL, HSD11B2, PIK3CB, AKR1C1, ALOX15, SACM1L, ALOX5, PLA2G3, CPNE7, DGAT2L6, SGPL1, CYP1A1, PCYT1B

Column: EMBJ-41-e110372-s005.xlsx-Table_2-Unnamed_0
Caption: We further refined the group of 1,000 candidates to 320 (Dataset **EV3**)  Dataset EV3  Click here for additional data file
Genes (306): SENP2, TMEM255A, UGT1A10, OTUD7A, SRP14, AIP, ZNF84, ZNF180, S100A7A, KAT14, SDR39U1, POLE3, MTERF3, FAU, SUSD6, SCFD1, AKT2, SATL1, CHST4, NDUFB10, MAP2K7, RABGGTA, S100A3, QPCT, DTX1, PCBP1, SMOX, PTPRT, KCNK17, NUP160, SLC25A22, SLC7A2, ALOX15, GPR75, NUP205, HSPG2, PI4KA, ZNF521, NSMF, LAMTOR3, RNF31, SLC52A1, NUP62, SMAD6, IKBKB, CTNS, STRADA, DPCD, MARCHF9, MARCHF6, TRIM38, SLC6A13, NDUFS2, ROCK1, ZDHHC17, DDOST, VHL, METTL13, TAB2, SENP1, GLUD1, RAB25, ATP5F1A, FANCG, PLPP4, XRCC5, NTMT2, DESI1, GPX6, CIDEA, ZNF484, ADGRD2, LPAR2, HEXA, PPM1J, DIS3, CYP26C1, TMEM8B, PTPN18, RUVBL1, OGG1, RNF149, ZNF382, PARP4, WWOX, COX6B2, MAVS, EXT1, NUP107, MTFMT, BHMT2, TAB1, DNAJC19, UQCC2, NT5C2, SLC30A10, PPP5C, YWHAE, SLC35G3, USP5, UBE2D4, SLC4A1, GPSM2, UBB, SLC5A5, PTPN22, POLR2I, TSG101, DNAAF5, TIFA, CCDC185, NMNAT1, SLC2A8, SERPINB12, HSD11B2, NHLRC1, NUP98, ACADVL, BRF2, LRRC10, AZGP1, CYP1A1, CACNG5, ASAH1, SIRPB1, GLIS2, SLC7A6OS, DNAAF8, ERAL1, SLC25A47, ACAD8, ARL6IP6, TNFAIP3, MRPL10, UFM1, PARP16, ZNF624, ATF6, ST6GALNAC6, COX7A2, ZNF471, POLR3F, EIF2B4, NEURL1, AURKA, CYP2J2, MARVELD3, KERA, MAPK13, CYP2C9, SLC27A2, USP10, TMEM116, MCMBP, S1PR4, MICOS10, NLE1, CMTM8, RNF145, SNRPD3, RPAP1, MRPS17, TMEM256, PTPRA, SLC13A3, SLC2A2, PPP2R3B, SGSM3, ELP4, PIP4K2C, ADH6, ZNF552, NAMPT, UAP1, PTPN23, FRYL, S100A2, MPST, METTL3, SLC52A2, KDM4A, SSRP1, SLC15A2, CAMK1G, PIK3CB, AGBL3, CAND1, GABRA5, NDUFB5, PRMT3, IKBKG, GALT, SON, RYR3, NSL1, UNKL, NOTCH2, TMEM266, PMPCB, XYLT1, PTPRJ, CACNA1H, STARD8, SBF1, AHCTF1, CHST14, CHTOP, ZNF319, ZKSCAN4, MKNK1, C1S, SLC38A7, RFC2, CYP11B1, NIT1, CKAP5, PTPN1, UGT3A1, POLR2A, UGDH, LRRC20, KISS1, LEMD3, SWAP70, RPS27A, SLC22A6, NAP1L5, ZNF671, CLCN5, B3GNT9, TRAF6, SLC25A45, APH1A, CIB4, SLC35A5, H4C4, GPR37L1, EIF3K, CARNMT1, ACTBL2, GCA, ZNF506, MED6, MAPK10, CA11, DHRS13, HSPA9, SHARPIN, GNA15, TMEM63B, FGF20, BRAT1, SPEN, DEK, SLC7A3, PPP1R7, UBXN6, GPR155, UBL4A, TICAM1, UBE2D1, COPB1, CPPED1, EFNA1, SDC3, NUP93, MAP3K7, CSGALNACT1, UBE2I, IPO13, EYA2, GCM2, ACSS2, TMEM51, ZNRF3, MRPL4, UBA1, MED21, NATD1, ATP5PB, SLC4A8, MRM2, ZNF362, CTR9, TMEM174, PARP1, NAA15, SUSD4, RABL2B, CYP26A1, H3C7, UBE2V2, STYXL1, AGPAT4, H2AX, SLC12A9, JARID2, GFRA3, UBC, SOD1, CYP2E1, SLC25A51, MAP2K4, SLITRK5, GPC5, SLC25A11

Column: EMBJ-41-e110372-s011.xlsx-Tab_ETO-Unnamed_5; EMBJ-41-e110372-s011.xlsx-Tab_TNF-Transfection
Caption: hits is displayed for etoposide and TNFα screens (left and right panels). See Dataset **EV4**  Dataset EV4  Click here for additional data file
Genes (313): UBA1, GLIS2, UNKL, KAT14, STRADA, S100A2, XRCC5, NIT1, ERAL1, HIP1, OTUD7A, SLC13A3, SLC27A2, LRRC20, CSGALNACT1, MCMBP, SRP14, UBC, ZNF671, APH1A, QPCT, RABGGTA, DDOST, HSD11B2, TIFA, SOD1, PI4KA, SLC7A3, NAP1L5, GFRA3, AHCTF1, ACADVL, DTX1, SLC2A8, TICAM1, ATF6, UAP1, BIRC2, DESI1, UBE2V2, NEURL1, CIDEA, MRPS17, ZDHHC17, MAP3K7, C1S, H3C7, RAB25, SLC52A2, BHMT2, DPCD, BRF2, NUP107, KCNK17, ZNF471, CCDC185, PPP1R7, ADGRD2, RNF220, SLC52A1, NMNAT1, ZNRF3, KDM4A, NATD1, CAMK1G, POLR3F, SNRPD3, FGF20, SLC4A8, SATL1, ZNF319, GLUD1, CA11, MTERF3, AZGP1, SLC30A10, RNF149, DHRS13, ZNF362, CHST4, ACAD8, MALT1, ELP4, COX6B2, IKBKB, CHST14, CMTM8, ATM, ASAH1, SLC2A2, MAPK13, SLC38A7, PTPN1, NUP205, UGT1A10, ATP5PB, COX7A2, GPX6, SLC25A22, CACNA1H, SLITRK5, TSG101, ACTBL2, MARVELD3, SMAD6, CYP2E1, NUP98, PTPRJ, BLOC1S4, CPPED1, AGBL3, CYP2J2, DNAAF8, GPR37L1, B3GNT9, ARL6IP6, CHTOP, COPB1, HEXA, RNF145, SPEN, MARCHF9, ZNF180, XYLT1, NHLRC1, CTR9, LRRC10, TMEM8B, H2AX, SIRPB1, GPSM2, PIP4K2C, PMPCB, NDUFB5, NTMT2, NAA15, VHL, ZNF484, MKNK1, IPO13, NUP62, SDR39U1, STARD8, CIB4, CKAP5, TMEM255A, LAMTOR3, GCA, PTPN22, TMEM256, UBB, TRAF6, UQCC2, TMEM174, SLC7A6OS, ZNF506, POLE3, DNAJC19, MPST, MAPK10, PARG, SLC7A2, PPM1J, SDC3, UBE2D1, TAB1, NDUFS2, CYP11B1, MRPL4, SLC6A13, TRIL, NT5C2, MOGAT1, SLC12A9, RPS27A, MAP2K4, IKBKG, METTL13, MTFMT, FRYL, TRIM38, SUSD6, HSPG2, SLC25A51, USP10, CAND1, SGSM3, SLC25A47, PPP2R3B, POLR2I, EXT1, MED21, GALT, UBXN6, AURKA, TMEM63B, UGT3A1, AIP, EYA2, PIK3CB, SLC22A6, TAB2, SSRP1, SMOX, ALOX15, H4C4, CYP1A1, ACSS2, TMEM266, BRAT1, RABL2B, CACNG5, GABRA5, NUP93, MAVS, FANCG, ZNF521, OGG1, RFC2, YWHAE, MARCHF6, EIF3K, EFNA1, ZNF84, NSMF, SLC5A5, PLPP4, KERA, SCFD1, SON, ADH6, STYXL1, RYR3, SWAP70, SERPINB12, PTPN23, CTNS, SBF1, LPAR2, S100A7A, SHARPIN, HSPA9, ZKSCAN4, NSL1, NDUFB10, CLCN5, UBE2D4, PARP4, METTL3, SLC15A2, S100A3, GAK, CYP26C1, FAU, PPP5C, TMEM51, MRM2, GCM2, RUVBL1, AGPAT4, DEK, MRPL10, UGDH, JARID2, CYP2C9, GPC5, PTPRT, ST6GALNAC6, BAZ2B, ROCK1, PRMT3, SLC25A45, LEMD3, MAP2K7, NOTCH2, ZNF552, EIF2B4, TMEM116, PCBP1, PIAS4, ZNF624, GPR155, ZNF382, PARP16, GPR75, CYP26A1, AKT2, NLE1, NAMPT, S1PR4, ATP5F1A, DIS3, SUSD4, SLC4A1, PTPN18, SLC25A11, USP5, UBE2I, NUP160, MICOS10, RNF31, GNA15, RPAP1, DNAAF5, UFM1, SENP1, KISS1, UBL4A, PTPRA, POLR2A, WWOX, MED6, SLC35G3
